Paper: PMC13613293
Source: Rummagene, which extracts columns of genes from supplementary tables. Genes are given as human symbols even where the study used another organism, and not in the table's order.

Column: jogh-16-04254-s001.pdf-1-Gene_1
Genes (17): BICDL2 C1QL4 CLIC5 COL22A1 FAP HRK KCNJ5 LOC102724197 LRCOL1 NTS NYAP1 PLET1 PLIN1 POU3F1 SFTA2 SLC17A9 TFAP2C

Column: jogh-16-04254-s001.pdf-1-Gene_2
Genes (17): ABCA4 ADAMTS6 CAPN6 CEACAM7 COL17A1 CPT1B CXCL13 GREB1L HIGD1B IL11 MAG NEFL PLEKHG4B RAB3C SGCG SSTR5 WNT10A
